Source: Rummagene, which extracts columns of genes from supplementary tables. Genes are given as human symbols even where the study used another organism, and not in the table's order.

Genes (18): CMPK2 GLB1L2 GZMH IL31RA KANK1 MT2A OAS1 OASL OTOF PATL2 PSD3 RSAD2 SPATS2L TBX21 TKTL1 TOGARAM2 USP18 XPNPEP2
Column: ijgm-16-4329.nxml--Gene
Caption: shown in Figure 1A and B, and the top 20 DEGs are listed in **Table 1**  Top 20 DEGs in HCC Relapse After LTGLB1L2PATL2IL31RAOTOFGZMHTOGARAM2MT2ASPATS2LOAS1TBX21FCGR1CPOASLXPNPEP2KANK1TKTL1USP18CMPK2PSD3CTD-3092A11.1RSAD2

Paper: PMC10541230
